Source: Rummagene, which extracts columns of genes from supplementary tables. Genes are given as human symbols even where the study used another organism, and not in the table's order.

Genes (19): B2M KLF6 MAP1LC3B NOS3 SCN10A SCN11A SCN1A SCN1B SCN2A SCN2B SCN3A SCN3B SCN4A SCN4B SCN5A SCN8A SCN9A TBP UBC
Column: FSB2-39-e70663-s004.docx-0-Gene_name

Genes (276): ABCB10 ABCC4 ABHD16A ACTC1 ADCK5 ADGRG6 AGPAT2 AGPAT5 ALG1 ALG10 AP1G1 APMAP ATE1 ATP2B4 ATP2C1 BCAP29 C5orf15 CALD1 CALM2 CANX CCDC82 CD151 CDC27 CDKAL1 CENPN CHERP CIAO2B CIP2A CKAP4 CKAP5 CLCN7 CLPTM1 CNIH4 CNOT1 COA1 COQ5 COX6C CPT1A CRIPT CRTAP CSE1L CSNK1D CYB561D2 DAD1 DCTN5 DDX19B DEGS1 DENND4C DHCR24 DHFR DIPK1B DLST DNAJB9 DNAJC10 DNAJC7 DOCK5 ECH1 ECPAS EDC4 EEF1B2 EMC3 ENTPD4 ERBB2 ERG28 ERLEC1 EXOC7 FADS3 FAM32A FAM3C FANCD2 FAR2 FKBP10 FKBP11 FLVCR1 FNIP1 G3BP2 GALNT2 GALNT6 GARRE1 GCN1 GGCX GIMAP1 GIPC1 GJA1 GLB1L2 GLT8D1 GNAS GOLIM4 GOLM2 GPAT4 GPC1 GPR107 GPR180 GPRC5B GTF2I HDLBP HEATR5B HERC2 HIP1R HSD17B13 HTRA1 HTT IGF2R IGFBP3 INTS4 INTS6 INTS7 IPO11 ITGA3 ITGA5 KDM1A KIAA2013 KIDINS220 KRT16 KRT6A KRTCAP2 LCLAT1 LETMD1 LMF2 LPCAT1 LPCAT4 LPL LRRC40 LRRC41 LSM3 MAN1A2 MANEA MAP4K4 MBLAC2 MED16 MED24 MFF MGAT2 MGST2 MLEC MLF1 MLST8 MMP14 MON2 MPRIP MRPL10 MT-CO2 MTOR MUL1 MYBBP1A MYO19 NAPRT NAT14 NBAS NCAPD2 NCAPG2 NCDN NDC1 NDUFS8 NDUFV1 NEMP1 NF1 NFS1 NGLY1 NIPA1 NME3 NOC2L NOC4L NOCT NOMO3 NT5C3A NUP188 OAT ODF2L OPA1 OS9 OXA1L P4HA2 PA2G4 PDHA1 PDS5A PELP1 PEX10 PEX3 PGRMC2 PHKA1 PIGG PIGW PIK3C3 PLD3 PLXNB2 POFUT1 POGLUT2 POLR2J2 PPP2R5B PPP2R5D PPP3CC PPP4R1 PRXL2A PSEN1 PSMD13 PTGES2 PTPA PTPMT1 PTPRF PUM1 QSOX2 RAB18 RAB20 RAB29 RAB5A RAB7A RABL3 RAC1 RAC2 RAD51 RALGAPA1 RANBP6 RANGAP1 RAP1B RBFOX1 RBM12 RBM33 RETSAT RINT1 RMDN3 RNF121 RNF170 RRBP1 RRP12 RTN3 SAMM50 SCAMP1 SCAMP2 SCD SCN3B SDAD1 SEC22A SGPL1 SHMT2 SIRPA SLC35B2 SLC35E1 SLC38A1 SLC75A1 SMPD4 SNX8 STK24 SUN2 SYNJ2BP TAF6 TAP2 TBCD TCAF1 TELO2 TENT4B TEX10 TJP1 TLCD3A TM9SF2 TMED2 TMED4 TMED7 TMED9 TMEM106B TMEM201 TMEM214 TMEM43 TMTC3 TNFAIP3 TOGARAM1 TRRAP TUBB3 TUBGCP3 TUBGCP4 USP24 UTP20 WFS1 XPO6 XPO7 XXYLT1
Column: FSB2-39-e70663-s001.docx-0-NavB3_HUVEC

Genes (229): AAAS ABCB6 ABCB8 ABCD1 ACAA1 ACAP2 ACSL4 ADAM10 ADSS2 AFDN AGPS ALG3 AMFR AP5Z1 API5 APOOL APP ARFGEF1 ARFGEF2 ARHGDIA ARL6IP5 ARL8B ARPC4-TTLL3 ARVCF ATP1B1 ATXN10 AUP1 AURKB B2M BAG6 BCAP31 BET1 BRAT1 BRI3BP BTAF1 BYSL BZW2 CALR CANT1 CDK11B CENPL CHTF18 CLASP2 CLN8 CLPTM1L CNOT12 COG4 CORO7 CSTF2 CTBP1 CUL1 CUL4A DCAF10 DHRS7 DNAAF5 DNAJB2 DNAJC19 DOCK1 DPY19L1 EARS2 EDEM3 EFNB1 EI24 EIF2B1 EIF2B3 EMC1 ENDOD1 EPHA2 ERAP1 ERGIC1 ERMP1 EXOC1 EXOC2 EXOC5 EXT2 EXTL2 FANCI GALNT1 GANAB GBF1 GEMIN4 GET1 GLCE GLG1 GMPPA GOLM1 GPHRA H1-2 H3-3B HAX1 HBA1 HLA-A HLA-B HS2ST1 HSD17B12 HSPH1 IPO4 IPO8 IQGAP1 ITGB1 JUP KNTC1 LEMD2 LMAN2 LTN1 MAN1B1 MDN1 MED23 MET MTCH1 NEK6 NOC3L OTULINL PDS5B PEX11B PEX16 PIP4P1 PNPLA6 PPP2R1B PPP3CB PPP4R3A PRAF2 PSME1 PSME2 RAPGEF1 RARS2 RBBP7 RHBDD1 RMDN2 RNF216 ROMO1 RPTOR RTN4 S1PR1 SCD5 SEC22B SEL1L SELENOK SEMA3C SLC1A5 SLC25A17 SLC25A24 SLC25A38 SLC25A51 SLC27A4 SLC30A7 SLC35A3 SLC39A14 SLC3A2 SLC5A6 SND1 SOAT1 SPPL2B SRPRA SRSF4 ST3GAL1 ST6GALNAC4 STK4 STRIP1 STX12 STX5 SUN1 SUPT7L SYMPK TAF9 TANGO6 TAP1 TARDBP TFB1M TGFBR1 THADA THEM6 THOC2 TM7SF2 TM9SF3 TM9SF4 TMCC3 TMCO1 TMED5 TMEM101 TMEM11 TMEM115 TMEM120A TMEM120B TMEM126A TMEM135 TMEM181 TMEM245 TMEM41A TMEM9 TMPPE TNPO3 TOMM70 TOR1AIP1 TOR1AIP2 TOR1B TRABD TRAM1 TRAM2 TRAPPC5 TRIM24 TRIM4 TTI1 TTI2 TTK TUSC3 TXN UBAC2 UBC UBE3C UNC93B1 UQCRH URB2 VARS1 VPS26A VPS39 VPS51 VTI1B WLS WWC1 XPO5 YIPF6 ZBTB1 ZDHHC13 ZFPL1 ZMPSTE24 ZNF519 ZNF556 ZW10
Column: FSB2-39-e70663-s001.docx-0-NavB3_HUVEC_1

Genes (146): ABCD1 ACSL3 AGO1 AIRIM ANKHD1 ANKRD50 AP3S2 ARFGEF1 ARFGEF2 ATE1 ATP1A1 ATP2C1 ATXN10 BCAP29 BCAP31 BRCA2 C9orf72 CALM3 CCT3 CCT4 CCT6A CCT7 CDC42EP1 CDIPT CDK11B CDK9 CEP170 CKAP4 COPG2 CPT1A CRYBG3 CSNK1D CSPP1 CYP2S1 CYTH3 DENND4C DERL1 DHRS7 DNAAF5 ECPAS EI24 ELOC ENDOD1 EXOC4 FAR1 FASN FBN2 FGD6 FNDC3A GCN1 GIMAP1 GNAI2 HLA-B HMGCL HNRNPA2B1 HNRNPC HSP90AA1 IDH2 IKBKB IPO7 IQGAP2 ITGA5 KRT6A KRT6B KRTCAP2 LASP1 LDHB LGALS9 LPCAT4 LTN1 MAP4K4 MGST2 MON2 MTHFD1 MTOR NACA NF1 NHSL1 NUP93 OOEP OSBPL11 PEDS1 PFKL PHB2 PHKG2 PKN2 PLOD2 PNO1 POLR2H PPP1CA PPP2R1B PRICKLE2 PRKDC PSMD10 PSME1 PXDN RAI14 RAPGEF6 RARS1 RARS2 RBM4 RER1 RETSAT RFC5 RPL26L1 RPN1 RPS29 S100A6 S1PR1 SCD5 SCN3B SDF2L1 SDF4 SH2D3C SH3RF3 SIRPA SKA3 SMARCAD1 SPARC SPTLC1 SREBF1 SUB1 SYMPK TAP1 THADA TKT TMED2 TMED7 TMED9 TMEM126A TMEM33 TMEM43 TOGARAM1 TTC27 TUBGCP4 UBE3C UGDH USP13 USP16 WASHC2C XPO1 XPO5 XPOT XXYLT1 ZFYVE26 ZNF598
Column: FSB2-39-e70663-s001.docx-1-NavB3_TeloHAEC

Genes (141): ABCD3 ABHD10 ACO1 ACOT7 ACSL1 ACVRL1 ALG1 ANGPTL4 ANKRD52 ANKZF1 APMAP ARF6 ARHGAP24 B2M CALCRL CAND1 CANX CD70 CDC37 CDS2 CHD9 CLASP2 CNOT1 COG5 CSE1L CTTN DAB2IP DCAF7 DDOST DDX60L DNAJB4 DNAJC1 DNM1L DSN1 DYNC1I2 DYRK1A ELMO2 ELOVL1 ERGIC2 ESYT2 EXOC1 EXOSC2 EXOSC7 FADS2 FAR2 FLG2 FN1 FOXP4 GCFC2 GPX8 GTSE1 HM13 HMGCR IARS1 ICAM2 IL13RA2 IPO9 KIF1C KRT18 LMF2 LRCH1 LSM7 MAP2K3 MAPKBP1 MBOAT7 ME2 MECR MINDY4 MLST8 MMRN1 MRPL22 MTHFD2 MYBBP1A MYL12A MYO10 NKIRAS1 NPM1 NRP2 NSL1 NTPCR NUP160 PABIR2 PARP9 PDZD11 PELO PER1 PHACTR2 PHB1 PLEKHO1 PLXNA2 PMF1 POLR3E PPP2R5B PPP3CA PSMD4 PSMD6 PTPN21 RAB11A RAB32 RCN3 RIGI RPGRIP1L RPL36AL RPN2 RTN4 SEC22B SFXN3 SIK2 SLC30A7 SLC39A10 SLX9 SMC1A SMTN SRPK2 STK3 STX12 SUN2 SURF4 TACC3 TAP2 TMCC3 TMED10 TMEM109 TMEM165 TMEM214 TMPO TNFRSF10B TNPO1 TOR4A TP53BP1 TPM3 TRIM24 TRIM3 USP18 WDR53 WLS WWC3 ZBTB1 ZMYM1 ZMYM2 ZWINT
Column: FSB2-39-e70663-s001.docx-1-NavB3_TeloHAEC_1

Genes (76): ABCD1 ALG1 APMAP ARFGEF1 ARFGEF2 ATE1 ATP2C1 ATXN10 B2M BCAP29 BCAP31 CANX CDK11B CKAP4 CLASP2 CNOT1 CPT1A CSE1L CSNK1D DENND4C DHRS7 DNAAF5 ECPAS EI24 ENDOD1 EXOC1 FAR2 GCN1 GIMAP1 HLA-B ITGA5 KRT6A KRTCAP2 LMF2 LPCAT4 LTN1 MAP4K4 MGST2 MLST8 MON2 MTOR MYBBP1A NF1 PPP2R1B PPP2R5B PSME1 RARS2 RETSAT RTN4 S1PR1 SCD5 SCN3B SEC22B SIRPA SLC30A7 STX12 SUN2 SYMPK TAP1 TAP2 THADA TMCC3 TMED2 TMED7 TMED9 TMEM126A TMEM214 TMEM43 TOGARAM1 TRIM24 TUBGCP4 UBE3C WLS XPO5 XXYLT1 ZBTB1
Column: FSB2-39-e70663-s001.docx-2-NavB3_HUVEC; FSB2-39-e70663-s001.docx-2-NavB3_TeloHAEC

Paper: PMC12124425
